Paper: PMC9279158 (part 6 of 6)
Source: Rummagene, which extracts columns of genes from supplementary tables. Genes are given as human symbols even where the study used another organism, and not in the table's order.

Column: 41588_2022_1100_MOESM3_ESM.xlsx-Supplementary_Table_10-Grauden_FOLFIRI_S
Genes (80): ABL1 ACTR1A AGRN AHR ANXA5 ARL4C ARMCX1 BGN BRD9 COL11A1 COL2A1 COL4A2 COL6A1 COL6A2 CSRP1 DAB2 DDR2 DUSP4 ECM1 EFEMP2 EGR1 EMILIN1 FAXDC2 FSTL1 GLG1 GTF2H1 GUCY1A1 H2BC21 IGFBP6 IGFBP7 LAMB1 LMCD1 LMO2 LOXL2 LTBP4 LUM MAPK12 MAPK9 MEIS2 MMP11 MMP3 MMP7 MYL9 MYOF NAV1 NDRG4 PCDHGC3 PCOLCE PDHB PEA15 PHLDB1 PIAS3 PLAT PPP3CC PRMT2 PTGS1 PTTG1IP RAB31 RERG RRAGD SELE SFXN3 SLC43A3 SNU13 SPARC SPHK1 SQSTM1 SULF1 TAGLN TEAD2 TERF2IP TGFB1I1 TGFBI THBD THBS3 THY1 TIMP2 TNC VCAN ZNF331

Column: 41588_2022_1100_MOESM3_ESM.xlsx-Supplementary_Table_10-Grauden_FOLFIRI_R
Genes (77): ABCC1 ARL4A ASF1B ASNS AURKA AURKB BIRC5 CDC20 CEP55 CHEK1 CHEK2 CKB CKS1B CPAP CRIP1 DDX11 DENND5A DIRAS2 DPYSL2 FAM110A FASTK FGFBP1 GLO1 GOLGA4 GTF2H1 HMGB2 HOXA1 KIAA0040 KIF13A KIF2C KIF4A KLF13 KLHDC3 LDHB LGALS1 LMNB2 LSM4 MAD2L1 MCM6 MKKS MPDU1 MSH5 NET1 NUP88 PAICS PFN2 PHGDH PRAME PRC1 PRKCD PRKDC RAB3A RAD51 RANBP1 RECQL4 RPL3 RRM2 SESN2 SFMBT1 SLC35F5 SLC43A1 SPAG5 ST14 STRADB TAP2 TGDS TGIF2 TK1 TP53 TPX2 TRIP13 TTK TYMS UNG VILL WDR12 YARS1

Column: 41588_2022_1100_MOESM3_ESM.xlsx-Supplementary_Table_10-Sadanandam_FOLFIRI_RESPONSE
Genes (12): ANGPTL2 ATP5PO BOLL DRD5 EML2 F8 LGALS8 PSG9 SERPINE2 ZNF32 ZNF582 ZRSR2

Column: 41588_2022_1100_MOESM3_ESM.xlsx-Supplementary_Table_10-Tong_FOLFOX_S
Genes (63): ABCC2 ADA2 ADIRF AKR1C4 APOC1 BST2 C1QA CCDC80 CCL18 CCL2 CCL5 CD38 CDA CHIT1 CLDN11 COL17A1 COL9A3 COLEC12 CXCL12 CXCL9 CYP4F11 CYP4F2 DUSP5 EGR2 EPDR1 FAM169A FCGR2B FKBP10 GFPT2 GPNMB GSDME HSPA6 HSPB1 ID1 IGFL2 IL6 KCNMB4 KLHL13 LAMA5 MMP9 MSLN MTTP MUC17 PLA1A PLA2G12B PLTP PRAP1 PRNP PROCR PTP4A3 SERPINE1 SLC22A3 SLC2A3 SLIT2 STMN3 TNFRSF12A TNFSF13B TNNC1 TRIM29 TYROBP UAP1L1 UCHL1 VSIG4

Column: 41588_2022_1100_MOESM3_ESM.xlsx-Supplementary_Table_10-Tong_FOLFOX_R
Genes (251): ACSL5 ACTG2 ADORA2B AGR2 AGR3 AIFM3 ALYREF ANG APOBEC1 APOBEC3B APOLD1 APPL1 ARL14 ASCL2 ASRGL1 ATP8B1 B3GNT6 B4GALT4 BBX BSPRY BUB1B C19orf33 C9orf152 CADPS CAPN9 CCNB1 CCNE2 CD177 CD24 CDC42EP5 CDC6 CDH17 CDKN3 CENPK CENPU CHGA CHP2 CLCA1 CLDN3 CLDN7 CLMN CMC1 COCH COXFA4L3 CPE CRACD CWH43 CXCL3 DDC DEPDC1 DLGAP5 DTL E2F8 EBAG9 EHF ELAPOR1 EPHB3 EPN3 ESRP1 F2RL1 FAIM FAM171A1 FAM221A FAM3D FAR2 FBXO32 FCGBP FGFBP1 FMO5 FOXA3 FOXF2 FRZB FUT2 FUT3 FUT4 GALNT7 GCG GCNT3 GGT6 GMDS GNE GOLPH3L GPA33 GPD1L GPR160 GUCA2A HENMT1 HEPACAM2 HES6 HIGD1A HLA-DPB1 HLTF HMGCS2 HNF4G HOXA11 HOXA13 HOXB13 HPDL HSPA2 IL1R2 IL7 IMPA2 ITLN1 ITM2C KCNE3 KIF11 KIF14 KIF15 KIF20A KIF2C KLF4 KLF5 KRT20 KYAT3 L1TD1 LGALS2 LGALS4 LNX1 LRIG1 LRRC19 LRRC31 LRRC34 LXN MANEAL MAOA MCM2 MIX23 MLPH MMP3 MND1 MRAP2 MS4A12 MS4A8 MT1M MTMR11 MUC2 MUC20 MUC4 MYB MYO1A MYO5C NAT1 NCEH1 NDC80 NEK2 NOX1 NR3C2 NR5A2 NSUN7 NUSAP1 NXPE1 NXPE4 OARD1 ORC1 PAIP1 PAQR8 PCK1 PCSK1 PCSK9 PDZK1IP1 PGAP4 PGCKA1 PIGR PKP2 PLA2G2A PLAGL1 PLEKHH1 PLS1 POC1B PPARG PPP1R14D PPP1R1B PPP1R36 PRC1 PRIM1 PRR15 PRR15L PSAT1 PTPRD RAB25 RAPGEFL1 RARRES1 RFC4 RFC5 RGMB RHBDL2 RNASE4 RNF183 RNF186 RPL39L SAMD13 SCGB2A1 SEMA5A SGO2 SH3BGRL2 SIDT1 SLC16A14 SLC16A9 SLC26A2 SLC35A1 SLC35A3 SLC35B3 SLC44A4 SLC9A2 SPAG1 SPAG5 SPC25 SPIN4 SPINK1 SPINK4 SPINK5 SPON1 SPTSSA SRI ST6GALNAC1 STIL STXBP6 SUDS3 SULT1B1 SYTL2 TCEA3 TDP2 TFF3 TINAG TLR3 TMEM267 TNFRSF11A TNFRSF11B TOP2A TRIM2 TSPAN1 TSPAN13 TST TTK TYMS UGT8 UNG USP1 VANGL2 VILL VRK1 VSIG2 VWA5A WFDC2 XK ZG16 ZNF468 ZNF502 ZNF83 ZSWIM5 ZWINT

Column: 41588_2022_1100_MOESM3_ESM.xlsx-Supplementary_Table_10-Lin_FOLFOX_response
Genes (8): CC2D1A EML6 KIF3B MBTD1 MLKL SYTL1 VCF1 ZNF461

Column: 41588_2022_1100_MOESM3_ESM.xlsx-Supplementary_Table_10-Tong_5FU_S
Genes (16): ADIRF APOC1 CCDC80 CCL2 CDA CHIT1 CLDN11 CYP4F2 EGR2 GPNMB HSPA6 HSPB1 MTTP PLA2G12B SLIT2 TNNC1

Column: 41588_2022_1100_MOESM3_ESM.xlsx-Supplementary_Table_10-Tong_5FU_R
Genes (115): ADORA2B AGR2 AIFM3 APOBEC1 APOBEC3B APOLD1 ASCL2 ASRGL1 B3GNT6 BSPRY BUB1B C19orf33 C9orf152 CAPN9 CCNB1 CD24 CDC42EP5 CDC6 CDKN3 CENPK CLDN3 CLDN7 CMC1 COXFA4L3 CPE CXCL3 DDC DEPDC1 DLGAP5 DTL E2F8 EHF EPHB3 ESRP1 F2RL1 FAM221A FGFBP1 FOXA3 FRZB FUT3 FUT4 GALNT7 GGT6 GMDS GNE GPA33 GPR160 HEPACAM2 HES6 HLTF HOXB13 IL1R2 ITM2C KIF11 KIF14 KIF15 KIF2C KLF4 KLF5 L1TD1 LGALS4 LRRC31 LRRC34 MANEAL MCM2 MND1 MUC4 MYO5C NAT1 NCEH1 NDC80 NEK2 NR3C2 PAQR8 PCSK1 PCSK9 PGAP4 PGCKA1 PKP2 PLEKHH1 PLS1 POC1B PPARG PRC1 PRIM1 PRR15 PRR15L PSAT1 PTPRD RAB25 RARRES1 RFC4 RFC5 RGMB RNF183 SAMD13 SCGB2A1 SLC35A3 SPAG1 SPC25 SPIN4 SPINK1 SPON1 STIL STXBP6 TFF3 TNFRSF11A TNFRSF11B TSPAN13 TTK UGT8 VRK1 VWA5A XK ZWINT

Column: 41588_2022_1100_MOESM3_ESM.xlsx-Supplementary_Table_10-Schutte_5-FU_PDX_S
Genes (90): AFMID ANXA6 AOPEP ASNS ASXL1 BCL6 C6orf15 CACNG4 CBFA2T2 CEP250 CHD6 CHN2 CLGN CMTR1 CNPY3 CPLX2 CPNE1 CYB5B CYP2W1 DDX43 DMAP1 DPH7 DXO FBXO2 FJX1 FTL GATAD1 GIGYF1 GNAI1 GPR153 GRINA GSS GTF3A HSPB6 IFI6 IRS2 KLHL42 KYAT1 L1CAM L3MBTL1 LAMP1 LAT2 MAN2C1 MCRIP1 MME MPV17 MUTYH MYRIP NEU1 NPTX2 OBP2B PABPC1L PABPC4 PACS2 PDK4 PFN2 PIWIL1 PLA2G4B PLAG1 PLAU PLCG1 PLCG2 POLR2J2 PRAF2 PRF1 PRSS33 QSOX2 RARRES2 RBM39 RBMS1 RHBDD2 S100A2 SCAMP5 SEMA3A SIX2 SLC25A27 SLC2A4RG SLC39A13 SLC9A8 SMARCA1 SOX2 STMN3 STX16 SUPT7L TAS1R3 THEMIS2 TMEM198 TTI1 UPK3BL1 WDR35

Column: 41588_2022_1100_MOESM3_ESM.xlsx-Supplementary_Table_10-Schutte_5-FU_PDX_R
Genes (145): ADAMTS15 ADM ADTRP AGAP2 ALPG ANGPTL4 ANKRD37 ANPEP APOBR APOD AQP1 ARLN ATP1B1 B3GNT6 BCL10 BMP2 BNIP3L BRI3BP C1QL1 C2orf72 CA1 CA2 CA8 CAAP1 CASKIN1 CCR6 CD200 CDC42EP5 CFD CHST5 CIMIP2A COXFA4L2 CPOX CPS1 CRACD CREB3L1 CST1 CST2 CTSE CXCR4 DIPK2A DNAJC22 DNALI1 EGLN3 ENO3 ERO1A FAHD1 FAM13A FAM151A FAM177B FBXO16 FCGBP FOS GAS2L1 GJB5 GLIPR2 GPC3 GSKIP GSTM1 GTF2A2 HAVCR1 HDGFL3 HK2 HOXD1 HOXD9 HPCA HYAL1 IGF2BP1 IL1B ITLN1 ITM2C KCNS3 KIF26A KITLG KLF2 KLF4 KLF9 LCN15 LDAF1 LDHD LEFTY1 LIMA1 LRRC26 MAGEA11 MB MEGF6 MOGAT2 MPZL2 MRAP2 MUC4 MYCN NDRG1 NXPH4 ODAM OLFM4 P3H2 P4HA1 P4HA2 PAG1 PCDHB16 PCSK4 PFKFB3 PGAM1 PGK1 PIGR PLA2G3 PNCK POFUT4 PRELID2 PTGER2 PTPRR RAB26 RAI2 REG3A REP15 RHBDL2 RHOV RSPH9 SCGB2A1 SCO1 SERPINA6 SERPINB1 SIAE SLC13A2 SLC28A2 SLC4A4 SLC5A2 SLC6A8 SNX32 SOWAHD SPATA18 SREBF1 ST6GALNAC1 TDP2 TEAD2 TKTL1 TMEM253 TMEM45A TMEM50B TNFSF13 TPSG1 TRIM72 UGT2B7 ZG16 ZNF395

Column: 41588_2022_1100_MOESM3_ESM.xlsx-Supplementary_Table_10-Schutte_avastin_PDX_S
Genes (133): ADA2 ADAT2 AHCY AIG1 ALDH4A1 ALG14 ALG3 AMACR APOD AQP5 AQP8 ARL2 ATP5F1E ATP5MG ATP5MJ AXDND1 BEX4 BPHL C11orf71 C1QTNF3 C2 CALB1 CES1 CHEK2 CHST13 CKMT2 COMMD6 CSAG1 CSNK2B CST1 CST2 CTAG2 CXCL14 DDT EBPL EIF6 ERMARD ETV4 FGD1 FUNDC2 FZD10 GOLT1A GPCPD1 GPR155 GRHL3 GTF3A GTF3C6 GZMB HMGA1 HSF2 ISM2 KLHDC8B L1TD1 LAMA2 LETMD1 LNX2 LRP4 LUC7L LYRM4 MAGEA12 MAGEA3 MAGEA6 MCUR1 MME MRPL57 MTIF3 MYH7B NACA2 NBEAL1 NID1 NOD2 NOPCHAP1 OLFML3 PBDC1 PDIA3 PEBP1 PFDN5 PHF11 PHKA2 PIN4 POLR1D PPP1R14A PRDX5 PSMG4 RAB40B RASL10B RBMX2 RCN1 RETNLB RMI2 RNF5 RPP40 RRAGB S100A3 SERPINI1 SFXN4 SHLD1 SLC13A3 SLC19A3 SLC1A7 SLC5A6 SMS SNRPB2 SNRPC SOX12 SPAG4 SPIN2B STX3 SULT1A1 TBC1D7 TESMIN TIMM10 TMEM14B TMEM14C TMEM186 TMSB4X TMX2 TNFRSF19 TNNC1 TOMM34 TOMM7 TPP1 TRIB3 TRMT112 TSEN2 UBE2C UQCC5 VMA21 WIF1 WRNIP1 XKRX ZCCHC3 ZNF711

Column: 41588_2022_1100_MOESM3_ESM.xlsx-Supplementary_Table_10-Schutte_avastin_PDX_R
Genes (107): ABCA3 ABCC4 ABHD3 ADTRP AHCYL2 AHNAK ALOX5 ANO8 AP1S3 ASPHD1 B3GALT5 B3GNT6 BARX1 BCAS1 CA1 CA2 CD109 CDC42BPA CFAP73 CHD3 CHST3 CIC CLDN18 CMPK2 CPS1 CRYBG3 CTSE CTXN1 CXCL16 DDX60 DHRS9 DMKN DMPK DUSP1 ENTPD8 ERF EVI5L FAM131B FAM20C FCGBP FSTL3 GALNT5 GNB5 GPC1 HBA2 HDGFL3 HES4 HSD3B7 IFI44 IFI44L IFIT1 INAVA ITM2C KCTD15 KDM6B LEFTY1 MEGF6 MLLT1 MUC2 MYOF NACC1 NLGN2 NLRP2 NPTX2 NR3C2 OSBPL1A PFKP PI3 PID1 PLA2G2A PLEC PRR12 PRSS12 PTPRU REG4 RELL1 RSAD2 SAMD9 SAMD9L SBNO2 SCAF1 SCG5 SEC24D SEMG1 SETD7 SEZ6L2 SGPP2 SIPA1L3 SLC28A2 SLC4A4 SLC9D1 SSTR5 STEAP2 STMN3 STS TGFB1 TLR3 TMCC3 TMEM140 TMEM64 TNNT1 TRIM56 TRIM7 TYMP ULBP2 ZG16 ZIC2

Column: 41588_2022_1100_MOESM3_ESM.xlsx-Supplementary_Table_10-Schutte_gefitinib_PDO_S
Genes (29): AQP3 BAG2 C2CD4A CCND2 CD70 CHST5 EFR3A FAS GSTM1 IFI30 JPH1 KCNJ3 KCTD12 MALRD1 PDZD8 PLAU PRKX PTPN7 RAB3B RRM2B SERPINB6 SGMS1 SI SLC28A2 SPAG1 SPINK4 TDO2 TMEM200A TRIM22

Column: 41588_2022_1100_MOESM3_ESM.xlsx-Supplementary_Table_10-Schutte_gefitinib_PDO_R
Genes (17): ART3 BASP1 CHRNA1 COL9A3 ERRFI1 FAM3B GNAI2 IGF2 IGF2BP1 INS-IGF2 NES PCDHB16 PGBD5 RGS4 RUNDC3A SBSPON TMPRSS5

Column: 41588_2022_1100_MOESM3_ESM.xlsx-Supplementary_Table_10-Schutte_vandetanib_PDO_S
Genes (26): BAG2 BST2 BTNL8 C2CD4A CALB1 CATSPERZ CCND2 CLCA1 CPS1 ESAM FAS GSTM1 KCTD12 MICB MUC1 PHLDB2 PLAAT2 PLAU PLEKHS1 SGMS1 SI SLC28A2 SPAG1 SPINK4 TMEM200A TPST1

Column: 41588_2022_1100_MOESM3_ESM.xlsx-Supplementary_Table_10-Schutte_vandetanib_PDO_R
Genes (27): BASP1 CCDC190 CEP15 CHI3L1 CHRNA1 COL5A1 CORO1A CXCL14 FAM3B GJC2 GNAI2 HSPB6 IGF2 INS-IGF2 KCNH8 LAT LCP1 PCCA PCDHB16 PRAC1 PTCH1 RBP4 RGL3 RGS4 SEMA3F TGM3 TUBB3

Column: 41588_2022_1100_MOESM3_ESM.xlsx-Supplementary_Table_10-Schutte_cetuximab_PDX_S
Genes (103): ABHD12 ACOT13 ACOT8 AMACR APMAP BCAS4 BNIP3 C8orf33 CAMKV CCDC88B CDIP1 CEACAM7 CEL CES1 CHCHD7 COPS5 CTNNBL1 CYP2W1 DDX27 DMRT2 DNAAF5 DNMT3B E2F5 ECHDC3 ENGASE ENTPD6 EREG FABP3 FADS6 FASTKD4 FHDC1 FITM2 FJX1 FN1 FOXD2 GDPD5 GZF1 HDGFL3 JUN KAT2A KIF26A KLRG2 MAGEA11 MAP7D2 MED30 MOCS3 MPLKIP MYC NANP NELFCD NOD1 NUPR1 NXPE4 NXT1 PAAF1 PCMTD2 PDE3A PIGU PLAGL2 PLTP POFUT1 PPP1R14A PPP1R3D PRR15 PSMA7 PTP4A3 RAE1 RAMP2 RARRES2 RASL10B RPRML SCML2 SERPINA10 SERPINA6 SLC19A3 SLC1A7 SLC39A2 SLC5A6 SLC6A4 SMTNL2 SNRPB2 SNRPN SNURF SORBS1 SPATA25 STAT5B SUSD3 SYBU TAF4 TGIF2 TIMP3 TMEM252 TMEM70 TOP1MT TP53RK TRIM54 TSPAN6 TTPA URAD WASF3 WIF1 YAE1 ZNF34

Column: 41588_2022_1100_MOESM3_ESM.xlsx-Supplementary_Table_10-Schutte_cetuximab_PDX_R
Genes (138): ABLIM3 ADTRP AGRN AHCYL2 ALOX5 ALPG ANO1 ANTXR2 ANXA1 ANXA10 APOL1 AQP5 ARHGEF28 ARHGEF37 ARSJ BHLHE41 BLVRA BST2 CA2 CALB1 CAV2 CCL5 CD109 CD200 CD55 CDCP1 CDKN1A CDKN2B CHST15 CREB3L1 CREG2 CTDSPL CTSE DGKA DOCK5 DUSP4 EPHA4 F3 FAM114A1 FAM177B FCGBP FKBP1B FSCN1 FYN GJB5 GLG1 GNA15 GPX8 GRAMD1B HBA2 HOXD1 HOXD13 HOXD4 HOXD8 HOXD9 HR HSD17B2 HYAL1 IFI16 IFI44L IFIT1 IFIT2 IFIT3 IGFBP3 IGFBP6 IL1RN ITM2C KCNS3 KLF12 KLK6 KLK7 KRT5 KRT7 KYNU LCK LCN2 LEF1 LYZ MAP3K6 MDFIC MLPH MUC2 NFKBIZ NRN1 NRP1 NTSR1 OASL PDE4D PHLDA1 PLAAT3 PLK2 PLXNB3 PTPN13 PXN RAB27B RAB38 RAMP1 RARRES1 REG4 RHOBTB3 RHOF SACK1A SBSPON SDR16C5 SELPLG SEMG1 SERPINA3 SERPINB5 SGCB SLITRK6 SMARCA1 SOX2 SPATA18 SPTSSB STING1 SYTL5 TCN1 TFF2 THBS2 TM4SF4 TMEM263 TNC TNIK TRERF1 TRIB2 TRNP1 TUBB2A ULBP2 UNC5B VNN1 VPS35L VSIG2 WARS1 WSB2 ZBTB7C ZIC2 ZNF300 ZNF385A

Column: 41588_2022_1100_MOESM3_ESM.xlsx-Supplementary_Table_10-Schutte_afatinib_PDX_S
Genes (30): ANKRD13B BNIP3 BRSK2 CAMKV CDIP1 CNTFR COCH CXCL2 DMRT2 E2F5 FN1 GAL GSTM1 HDGFL3 KIF26A KLRG2 MYC NLRP2 NUPR1 PCSK1N PPP1R14A PRR15 RPRML SLC39A2 TAC1 TBX18 TOP1MT WASF3 ZDHHC11B ZNF337

Column: 41588_2022_1100_MOESM3_ESM.xlsx-Supplementary_Table_10-Schutte_afatinib_PDX_R
Genes (118): ABHD2 ABLIM1 ABLIM3 ALDH1A1 AMIGO2 AQP5 ARL4C ARSJ BCAR3 C6orf15 CALB1 CALHM2 CBX6 CD109 CDK2AP1 CHST15 CHST3 CKAP4 CLSTN3 COL1A2 CRIP2 CRYZ CSAG1 DBN1 DCDC2 DHRS9 DKK4 DNAJC12 DPYSL2 DSG3 DUSP4 ERC1 ETV5 F3 FGF19 FKBP1B FSCN1 FYN GABARAPL1 GAD1 GADD45A GASK1B GJB5 GNAI2 GNB5 GPX8 GSN HEPHL1 HOXB2 HOXD1 HOXD10 HOXD11 HOXD13 HOXD4 HOXD8 HOXD9 IGFBP6 IL17RD IL23A KLK11 KLK6 KLRC2 KRT5 KRT6A LCK LEF1 LY6D LYZ MAGEA12 MAGEA3 MAOB MMP10 NMUR2 NRCAM NRP1 NRP2 NTSR1 NXN PHLDA1 PIWIL1 PLK2 PLXNB3 PPP1R18 PRSS22 RAB27B RAI2 RAMP1 RBBP8 RHOBTB3 SACK1A SBSPON SEMG1 SERPINA3 SERPINE1 SERPINF1 SERPINI1 SLC4A3 SLITRK6 SMARCA1 SOX2 SPTSSB SRPX ST3GAL4 SYT1 SYTL5 TCN1 THBS2 TM4SF4 TNC TRERF1 TRNP1 TTC9 TUBB2B WNK1 WSB2 ZBED2 ZIC2 ZNF532

Column: 41588_2022_1100_MOESM3_ESM.xlsx-Supplementary_Table_10-Schutte_Afatinib_PDO_S
Genes (68): ANXA6 ASCL5 BASP1 BMF CHRNA1 CHST11 CLDN10 CLK1 CTNNA2 CXCL14 CYP24A1 DDIT4L DPYSL3 ELF5 ENPP3 EPHA7 ERRFI1 FABP3 FAM3B FGF19 FN1 FSCN1 FXYD6 FZD10 GABRA3 GJC2 GNAI2 GTF3A GTSF1 HEPHL1 HS3ST4 IGF2 IGF2BP1 INHBB INS-IGF2 KLK13 KRT6B LAT LCP1 LEMD1 MAGEA4 MMP2 MYL3 NES NGFR NOTUM PCDHB16 PPP1R18 PRSS56 PTK7 RBP1 RGS4 RHOB SCG3 SLC2A1 SLC2A3 SLC43A3 SLFN11 SMOC1 SNAP25 ST3GAL1 SYNPR TF TGFB2 TGM3 TIPARP TUBB3 VANGL2

Column: 41588_2022_1100_MOESM3_ESM.xlsx-Supplementary_Table_10-Schutte_Afatinib_PDO_R
Genes (57): ACTA2 ADAMTS15 ANXA10 AQP3 ATOH1 ATP2C2 BAG2 BST1 BST2 BTNL3 C2CD4A C2CD4B CA4 CCL5 CCND2 CD70 CHP2 CHST5 CLDN15 CMPK2 COXFA4L3 CPS1 DKK1 EGF ELOVL7 FAS GRAMD1B GREM1 GSTM1 KCNJ3 KCTD12 KIF13A KLHL13 LTBP1 MUC12 MUC17 MUC2 MX1 PDZD8 PHLPP2 PIGR PIK3AP1 PRKX PRSS21 PTGER4 PTPN7 REG4 RRAD SGMS1 SI SLC28A2 SPAG1 SPINK4 TMEM200A TNFRSF11A TRIM22 UNC13B

Column: 41588_2022_1100_MOESM3_ESM.xlsx-Supplementary_Table_10-Schutte_AZD8931_PDX_S
Genes (51): ACTL8 BNIP3 BOD1 CBLN1 CCL20 CELF3 CLN3 COCH DMRT2 E2F5 ECHDC3 FASTKD4 FN1 GAL GGCT GLA GSTM1 HDGFL3 HSPD1 KIF26A KLRG2 LRP4 MAP7D2 MPLKIP MRPS24 NIP7 NKRF NOB1 NUPR1 PCDH20 PDE3A PKIA PPP1R14A PRR15 PUM3 RASL10B RMI2 RNF135 RPRML SERPINA6 SLC13A2 SLC19A3 SLC39A2 SLC4A4 SNURF TAC1 TKTL1 TOP1MT TYSND1 WASF3 XKRX

Column: 41588_2022_1100_MOESM3_ESM.xlsx-Supplementary_Table_10-Schutte_AZD8931_PDX_R
Genes (114): ABHD2 ABLIM3 AKAP12 AKIRIN1 AKR1C4 ANO1 ANPEP AQP5 ARSJ BCAM C6orf15 CA8 CACNA1H CALB1 CALHM2 CBX6 CDKN2B CELF6 COL1A1 COL1A2 CRIP2 CTAG2 DNAJC12 DNALI1 DPYSL2 DSG3 DUSP4 EPHA4 ETV5 F3 F5 FCGBP FKBP1B FSCN1 FYN GAD1 GADD45A GNAI1 GNAI2 GPR37 HBA2 HEPACAM2 HOXB2 HOXB4 HOXD1 HOXD13 HOXD4 HOXD8 HOXD9 HYAL1 KCNJ2 KLK11 KLK6 KLRC2 KRT5 KRT6A LAT2 LY6D LYZ MAOB MAPK11 MBP MEGF9 MS4A8 MTTP MYRFL NCALD NRP1 NTSR1 PCDHB2 PDE5A PHLDA1 PIWIL1 PLK2 PLXNB3 PLXND1 PON3 PRF1 PRSS1 PTPRF RAMP1 RBBP8 REG4 RIMBP2 RIMS3 RNF11 SACK1A SBSPON SDR16C5 SERPINI1 SIX2 SLC18A1 SLC4A3 SLITRK6 SOX13 SOX2 SPTSSB SRPK3 SYTL5 TFF2 THBS2 TM4SF4 TNC TNFRSF11B TOX TRERF1 TRIB2 TRIM72 TRNP1 UNC5B WSB2 ZBTB7C ZIC2 ZNF532

Column: 41588_2022_1100_MOESM3_ESM.xlsx-Supplementary_Table_10-Schutte_AZD8931_PDO_S
Genes (24): BASP1 CHI3L1 CTNNA2 CXCL14 DDIT4L ERRFI1 FABP3 FN1 GABRA3 IGF2 INS-IGF2 KRT6B LAT LCP1 LY6G6C PGC RBP4 RGS4 RHOB SLC9A3 SMPX TF TGFB2 TGM3

Column: 41588_2022_1100_MOESM3_ESM.xlsx-Supplementary_Table_10-Schutte_AZD8931_PDO_R
Genes (41): ACTA2 ANXA10 ANXA13 AQP3 BAG2 C2CD4A C2CD4B CD70 CITED1 CPS1 DKK1 ELOVL7 EXT1 FAS GRAMD1B GREM1 GSTM1 HEPACAM2 KCNJ3 KCTD12 LAMA2 LY6D MDM2 MUC17 MUC2 MUC6 NLRP2 PITPNC1 PTPN7 RAMP1 REG4 RNF157 RRM2B SGMS1 SI SLC28A2 SPINK4 SYBU TMEM200A TRIM22 ZMAT3

Column: 41588_2022_1100_MOESM3_ESM.xlsx-Supplementary_Table_10-Lin_Oxaliplatin_S
Genes (46): ABCA13 AFAP1L2 APOC1 ARHGAP29 CA12 CD33 CKMT1A CRYBA1 CTAG1A FAM216B FOXN4 GIMAP7 IGF2BP3 IL21R KDM5A LCE3A MAGEA9 MAGEB6 MYT1L NKAIN1 NODAL OR51I1 OR9H1 PDE3B PITPNC1 PLAC1 PLCB2 POLN PPP6R1 PROX2 RNASE7 RPS4Y1 RPS4Y2 SAMD13 SMAD9 SMTNL2 SNTG2 STOM TAS2R41 TAS2R43 TENT4B TERT TIMP3 TPRX1 UTS2B VIP

Column: 41588_2022_1100_MOESM3_ESM.xlsx-Supplementary_Table_10-Lin_Oxaliplatin_R
Genes (138): ADGRA1 AKR1B1 ALAS2 ALB ARFGEF3 ARHGAP24 ARHGDIG ARHGEF37 ARL4C ASMT BCAR3 BHLHE41 C5orf52 CASP1 CBR3 CCDC148 CCKBR CCR3 CD22 CD248 CD274 CD3E CFH CFHR3 CLIP4 CNTN1 COLQ CPEB2 CREG2 CSF2 CSN3 CTSO CYP4F12 CYP4F3 DAPP1 DUSP10 EDN1 ENTPD8 EPB41L4A EPSTI1 EVA1A EVI2B FAXC FBXW10 FLRT3 FOXQ1 FTHL17 GALNT17 GBP1 GBP2 GDF15 GLI3 GLIPR1 GPAT3 GPR18 HCK HOXA3 HOXB8 HRCT1 IFIT2 IFIT3 IFNE IGFL1 IGFL4 IL15 IRX2 ITGA1 ITGB8 KIAA0319 KLK5 KRT34 KRT83 KRTAP3-1 KYNU LAMP3 LHFPL6 LMO7 LRRC4 LURAP1L MALT1 MAST4 MATN2 MCTP1 MEPE MGP MMP13 MYL4 NCOA7 NFAM1 NPR1 NQO1 NT5DC4 NWD1 OR4M1 OSGIN1 PADI1 PCSK5 PELI2 PIK3R1 PLA2G2F PLPP3 PMEPA1 PPM1H PSMB9 PTHLH RASGRP3 ROBO4 RUNX2 SAA1 SAMD9L SERPINA1 SERTAD4 SGK1 SGSM1 SH3BP4 SLC39A8 SLC5A11 SLC7A11 SLIT2 SOST SPRR1B SRL SRRM5 SYT11 TAFA2 TLCD2 TLR1 TLR3 TRAF1 TRIM22 TRPM8 WNT7A WNT9A WWC3 XAF1 XDH ZFP3 ZNF503

Column: 41588_2022_1100_MOESM3_ESM.xlsx-Supplementary_Table_10-Kim_OXALIPLATIN_NCI60
Genes (89): ABCA1 ANKHD1 ANP32A AP2B1 ARHGAP4 ATP6V0E1 CAP1 CAPRIN2 CCN1 CCND1 CD44 CDK4 CHEK2 CHST3 CLNS1A CRHR2 CRIM1 CSF1R DCAKD DUSP10 DUT EGFR EPAS1 EWSR1 EXOC4 FABP6 FBXL18 FHOD3 FLNA FOSL2 GALNT10 GAS2L1 H1-10 HNRNPA1 HOMER3 IGFBP7 IL13RA1 LARP4 LHFPL6 LPP LRPPRC MAT2A MAT2B MCM2 MCM4 MEAK7 MYH9 N4BP2L2 NASP NDST1 NPC1 NPM3 NRP1 NUP107 NUP210 PCLAF PDGFC PEA15 PGM1 PIAS1 PLAU POLG2 PTMA RAB31 RGS20 RHOC RNF11 RNPS1 RPL18 RPL7 RPS25 RRAGC SGCE SHPK SLC27A5 SLIT2 SRSF2 SSBP1 STAC SVIL SYDE1 TELO2 TGFBR2 THBS1 TPM1 TRAP1 TSFM U2SURP VEGFC

Column: 41588_2022_1100_MOESM3_ESM.xlsx-Supplementary_Table_11-Ligand_symbol
Genes (20): ANG CRIPTO CXADR EFNB2 EREG IL18 IL1B IL1RN JAML LIPH MDK MUC1 MUC2 NID1 PLA2G10 SEMA4G SEMA5A SERPINA1 TFF2 TNFSF11

Column: 41588_2022_1100_MOESM3_ESM.xlsx-Supplementary_Table_11-Receptor_symbol
Genes (19): ACVR1B AGR2 CXADR CXCR4 EGFR IL18RAP IL1R2 JAML LPAR1 LPAR2 LRP1 MET PLA2R1 PLXNB2 PTPRF RHBDL2 SIGLEC9 TNFRSF11A TSPAN1

Column: 41588_2022_1100_MOESM3_ESM.xlsx-Supplementary_Table_14-iCMS2_Up
Genes (301): ABHD12 ABRACL ACOT8 ADIRF ADISSP ADRM1 AHCY ALKBH3 ANO9 AREG ARFGAP1 ARFRP1 ARHGAP45 ARID3A ARL4A ARMC1 ASCL2 ASPSCR1 ASXL1 ATP5F1E ATP6V1H ATP9A AURKA AVL9 AXIN2 BCAP31 BCL2L1 BLCAP BNIP5 BOP1 C1GALT1C1 C2 C8orf33 CAPZA2 CARS2 CCDC34 CCDC85B CCL20 CCT6A CDC16 CDC25B CDK4 CDK5RAP1 CDK8 CEBPB CHCHD7 CHD6 CHMP4C COMMD6 COMMD7 COPS5 COX19 CPNE1 CRIPTO CSE1L CSNK2A2 CTNNBL1 CTSA CTSH CXCL14 CXCL3 CYB5B CYP2S1 CYP2W1 DAB2 DARS1 DCAF13 DDAH2 DDX27 DEFA6 DIDO1 DKC1 DNAJC15 DNAJC5 DNTTIP1 DPEP1 DPM1 DYNLRB1 EDEM2 EDN1 EEPD1 EIF2S2 EIF3E EIF3H EIF6 EMD EPB41L1 EPB41L5 EREG ERGIC3 ESF1 EXOSC5 FARP1 FASTKD4 FBL FERMT1 FGGY FMR1 FN1 FNTA FTL FUNDC2 GABRE GAL GGH GID8 GLA GNPDA1 GOLGA7 GPALPP1 GPCPD1 GPSM2 GTF2F2 GTF2IRD1 GTF3A HELZ2 HIBADH HM13 HSD17B10 HUS1 IFITM1 IFT52 IGBP1 IMMP2L IPO5 IRS2 KPNA3 KRT23 LAGE3 LAMP2 LAPTM4B LAS1L LCN15 LDHB LY6G6F-LY6G6D LYPLA1 MALSU1 MAPRE1 MCTS1 MED30 MED4 MICU2 MPLKIP MRGBP MRPL13 MRPS17 MRPS24 MRPS31 MYC NAA10 NAA20 NAE1 NCBP2 NCOA3 NDFIP2 NDRG3 NEK3 NELFCD NEU1 NFS1 NHLRC3 NIP7 NIT2 NKAP NKD1 NSDHL NUDT4 NUP42 NXT1 OGFR OSBPL2 OSER1 PAK1IP1 PAN3 PARD6B PCID2 PCIF1 PCMTD2 PDP1 PDPK1 PDRG1 PEPD PET117 PEX16 PFDN4 PGRMC1 PHF20 PIGU PLAGL2 PLCB4 PLIN2 PLTP PMEPA1 POFUT1 POLR1F PQBP1 PRAP1 PRELID3B PRKDC PROSER1 PROX1 PRPF6 PRR15 PRSS23 PSMA7 PSPH PTPRO QPRT RAB20 RAB22A RAB5IF RAE1 RALGAPB RALY RB1CC1 RBIS RBM39 RBMX2 RIDA RNASEH2B RNF113A RNF114 RNF170 RNF43 RNF6 RP9 RPIA RPN2 RPRD1B RPUSD1 RRP9 RRS1 RTF2 RUBCNL SCAND1 SCARB1 SCML1 SERINC3 SERPINE2 SINHCAF SLC20A2 SLC29A1 SLC2A8 SLC35H1 SLC38A5 SLC3A2 SLC52A2 SLC5A6 SLC7A6 SMIM26 SNRPB SNRPB2 SOX4 SPATA13 SPRYD7 STAU1 STK4 STRAP STX16 SUCLA2 SUPT20H SYS1 TBC1D4 TCF7 TIMM17B TIMM8A TIMP3 TNNC2 TOMM34 TOP1MT TP53RK TPD52L2 TPX2 TRAP1 TRIB3 TRPC4AP TSC22D1 TSPAN6 TXLNG TXNDC9 UBA2 UBAC2 UBE2C UCHL3 UCKL1 UPF3A UTP14A UTP23 UTP4 VAPB VBP1 VMA21 XRN2 YAE1 YTHDF1 YWHAB ZC3H13 ZDHHC9 ZFAND1 ZMYND8 ZNF503

Column: 41588_2022_1100_MOESM3_ESM.xlsx-Supplementary_Table_14-iCMS2_Down
Genes (277): ABHD3 ABO ACADS ACER3 AGR2 AGR3 AHNAK AKAP13 AKAP19 AKR7A3 AKT1 ALDH6A1 ALDOB AMN ANG ANPEP ANXA13 ARSA ASAP2 ASRGL1 ATP2A3 ATP5F1A ATP8A1 ATP8B1 B3GALT5 B3GNT7 BAIAP2L2 BCAS1 BTBD6 C12orf57 C18orf32 CA12 CA2 CA7 CAMK2D CANT1 CARD16 CASZ1 CCAR2 CCDC68 CCNG2 CDC42EP5 CDC50B CDKN2B CEP70 CHCHD10 CHD3 CKAP4 CLCA1 CLCA4 CLSTN1 COPG1 CRACR2B CREB3L1 CRELD2 CRIP1 CTSE CXXC1 CYSTM1 DEGS2 DENND2A DGLUCY DHRS1 DIP2A DMBT1 DOCK5 EDEM3 ELAPOR1 ENOSF1 ENTPD8 ERGIC1 ERN2 FA2H FABP2 FAM107B FAM114A1 FBXW5 FCGBP FFAR4 FGFBP1 FLII FOXA1 FOXA3 FOXP1 FRMD4B GALNT1 GALNT12 GALNT5 GALNT7 GBA2 GBP3 GCNT3 GNAQ GOLM1 GOLM2 GPRIN3 GPT GSDMB GSKIP GSN GSR GSTZ1 HEPACAM2 HES4 HID1 HIF1A HIPK1 HIPK2 HSD17B2 IER3IP1 IFI27L1 IGFBP2 IL18 IL1R2 IMPA2 IMPACT IQGAP2 ITLN1 KCNK1 KCTD12 KLF2 KLF9 KLK1 L1TD1 LAMA3 LGALS2 LGR4 LIMA1 LMAN1 LMF2 LMNA LMO4 LPCAT4 LRP10 LRRC26 LXN MAPRE2 MATN2 MBP MCU MFHAS1 MIA2 MIA3 MLPH MMP28 MPDU1 MPPE1 MUC1 MUC2 MUC4 MUC5B MYO5C NAA38 NBL1 NDRG2 NDUFV2 NEO1 NEU4 NFIC NHSL3 NPDC1 NPTN NR3C2 NR4A2 NUCB2 NUDT8 NUMB P2RX4 PADI2 PALLD PAPSS2 PCM1 PDE4DIP PDLIM5 PIAS2 PIGR PLA2G10 PLA2G2A PLAC8 PLLP POLD3 PPP1R12B PPP2CB PPP3CA PPP4R1 PTAR1 PTGFRN PTPN18 PTPRF PTPRH PYY QSOX1 RAP1GAP RARRES1 RASD1 RASSF6 RCOR1 REG1A REG1B REG4 RELCH REP15 RETNLB RGMB RHBDL2 RHOBTB3 RIOK3 RNASE1 RNF11 RNF138 RNF19B S100A14 SAMD5 SCNN1A SCP2 SEC24D SERPINA1 SGMS2 SH3BGRL3 SHROOM3 SIPA1L2 SLC22A23 SLC25A37 SLC28A2 SLC35A1 SLC37A1 SLC4A4 SLC66A2 SLC6A14 SLC9A1 SLC9A2 SMAD2 SMAD4 SMCHD1 SMCO4 SMIM14 SMIM31 SMPDL3A SOCS6 SPDEF SPINK4 SPON1 SPRED1 ST3GAL4 ST6GALNAC1 STING1 STXBP5 STXBP6 SYT13 TC2N TCEA3 TCIRG1 TENT5A TFF3 TLN2 TMED10 TMED7 TMEM263 TNFRSF11A TNIK TOR4A TP53I3 TPSG1 TRIP11 TSPAN1 TSPAN13 TUBB2A TYMS UGDH UGT2B17 UGT8 UNC13B VAMP2 VAPA VILL VSIG2 ZNF24

Column: 41588_2022_1100_MOESM3_ESM.xlsx-Supplementary_Table_14-iCMS3_Up
Genes (70): ADAM9 AGRN ANKRD36C ANXA1 AOPEP AQP3 ATL3 ATP1B1 BNIP3L C4BPB CA9 CCN1 CD55 CDC42EP1 CDKN2A CFD CLU COL16A1 COXFA4L2 CTNNBIP1 DEPP1 DNAJC10 DPYSL2 DUSP4 EGLN3 EPS8L1 F3 FUT8 GFUS IFI16 IFI6 KDELR3 KLK11 KRT7 LIPG LPIN1 LYZ ME1 MMP7 MUC17 MUC5AC MYOF PFKP PLAAT4 PMP22 PPP6R1 PRSS2 RAB15 RAMP1 RASL11A REG3A RGS10 RGS2 S100A13 S100P SDR16C5 SERPINB5 SEZ6L2 STIM2 SYTL1 TFF1 TFF2 TM4SF4 TMEM92 TNFRSF10B TPGS1 TRIM29 TVP23B TYMP WARS1

Column: 41588_2022_1100_MOESM3_ESM.xlsx-Supplementary_Table_14-iCMS3_Down
Genes (54): A1CF AIFM3 AKAP1 AQP8 ARSL ATP10B CA4 CDHR1 CDX2 CEACAM7 CEBPA CFTR CHP2 CKB DDC ESPN FABP1 FCGRT GJB1 GPR15LG HNF4A ID1 KLC4 MAPK13 MAVS MEP1A MOGAT3 MS4A12 NOX1 NUAK2 NXPE4 PCSK1N PHYH PID1 PKIG PM20D2 PPP1R14D RETREG1 SATB2 SELENOP SEMA5A SHD SLC26A2 SLC26A3 SLC39A5 SMAP1 SPINK1 ST6GAL1 TFCP2L1 THBS1 TLE2 UGT2A3 VAV3 ZBTB10
